Source: Rummagene, which extracts columns of genes from supplementary tables. Genes are given as human symbols even where the study used another organism, and not in the table's order.

Genes (86): ABL1, ADAMTS1, AHCY, ARIH2, ARRDC4, ASNS, ATAD1, ATN1, CANX, CCDC47, CDK16, CHAC1, CKB, CLTC, CORO1C, COX6A1, CSNK1E, DARS2, DDR2, DDX1, DMPK, DNAJB6, DPP8, DUSP22, EEF2, EIF4G1, ELAVL1, HDDC3, HNRNPAB, IGF2BP1, KDELR2, KHSRP, LAMB2, LCLAT1, LIN28B, LMAN1, MAT2A, MYO1E, NDRG1, NF2, NPC1L1, OSBPL9, PDXP, PIP5K1A, POLR2A, PPM1A, PPP2CB, PRPF8, QKI, RBPJ, RHEB, RIMS4, RIOK1, RMND5A, RPL11, RPL13, RPL24, RPL27A, RPL5, RPLP0, RPS10, RPS18, RPS24, RPS27A, RPS29, RPSA2, SAMD4B, SETD5, SLC25A3, SLC25A5, SLC33A1, SMAD4, SMC4, TES, THAP4, TLK1, TMED2, TMEM41A, TP53BP2, TPT1, TTBK2, UBE3C, UHMK1, UNC5B, YWHAG, ZYG11B
Column: supp_045542.114_Table_S9.xls-Sheet1-Unnamed_1
Caption: Supplemental Material

Paper: PMC4408804
